Gene lists read by software from the paper's tables and supplementary files (Rummagene). Names were converted to human gene symbols, whatever the organism studied; row order is not kept.

Genes (10): F8, F7, F3, F10, F5, F2, F12, F11, F9, ATP5PF
Column: molecules-29-04421.nxml-Table_4-Organic_Phase

Paper: PMC11433997
